Paper: PMC10806268 (part 128 of 167)
Source: Rummagene, which extracts columns of genes from supplementary tables. Genes are given as human symbols even where the study used another organism, and not in the table's order.

Column: mmc5.xlsx-h_all_v2022_1_Hs_symbols-Unnamed_598
Genes (305): ACACA, ACADSB, ACVR1, ADCY5, AKNA, ANAPC2, ANKIB1, ANLN, ANO9, APBA2, APLN, ARHGAP35, ARID4B, ARTN, ASAP1, ASB2, ASS1, ATOX1, ATP1A2, ATP1B2, ATP2B4, ATP5MC2, ATRX, B2M, BCL2, BDKRB1, BMP4, C15orf62, C5AR1, CABLES1, CACNA1B, CALCA, CAMK2B, CAV1, CBLIF, CCL18, CCM2, CCNB1IP1, CCR2, CD19, CD36, CD81, CDC40, CDC42, CDY2A, CEACAM1, CEMIP, CEP76, CFAP73, CHM, CHMP4A, CLDN5, CNTNAP1, COQ8A, COX19, CPLX4, CPNE6, CYREN, DAZ2, DELE1, DHCR7, DHX38, DOCK7, DOP1B, EFHD1, EIF2AK4, ENDOU, EOMES, EPHA10, ETAA1, FBXO40, FBXW7, FOXA2, FOXD3, FOXO4, FXR1, GHSR, GJC2, GLI1, GNA12, GOLGA6B, GOLM1, GPER1, GPR15, GPR33, GSK3B, GSTO1, GTF2E1, GUCY1A1, H2BC26, HAP1, HAS3, HDAC2, HELLS, HES1, HEXA, HIPK2, HLA-B, HLA-G, HMOX1, HNRNPK, HNRNPU, HOMER2, HOXA13, HOXC10, HRH4, HSD11B2, HSF4, HSP90AB1, HSPA5, HSPB1, HSPD1, HTR2A, IDH3B, IFNA16, IFNA4, IFT122, IFT140, IL19, IL1A, IL5, IL7, IQCB1, IRS1, ISL1, ITPKA, KAT5, KCNQ3, KIF24, KIF2A, KIF5C, KLHL25, KLK14, KPNA2, KRAS, KRT27, L1CAM, LEF1, LFNG, LHX9, MAD2L1BP, MAP2K5, MAP3K10, MARK4, MC5R, MCTS1, MEAK7, MEF2D, METTL3, MFNG, MFSD2A, MLST8, MMP2, MMP24, MMS19, MOCS3, MRPS5, MYOZ1, NBN, NDUFA10, NEB, NELL1, NF1, NFIB, NHERF1, NKD2, NKX2-1, NOS2, NPC1, NPM1, NPW, NPY, NR1D2, NRAS, OR2AG2, OR2L13, OR5H15, OR9G9, PAK1, PALM3, PANK2, PBRM1, PCDHB3, PEX5, PGAM1, PGD, PIK3C3, PITPNM1, PKHD1, PLA2G2F, PLA2G4A, PLAA, PLAUR, PLXNA1, PLXNA2, PLXNB3, POLL, POLR2J, POMGNT2, POU3F4, PPP5C, PRDM6, PRKAA1, PRKCD, PRKCE, PRKCQ, PROX1, PSMC3IP, PSMD3, PTGDR, PTGES2, RAB11A, RAB20, RAB27B, RABEP2, RANBP2, RAPGEF2, RBM3, RBX1, RDH11, REC8, RHOA, RIF1, RIN3, RNF128, RNF2, RNF20, RNF212, RPS24, SAMSN1, SAP30BP, SCGB1A1, SCN3B, SCN4A, SEC16B, SELENOH, SEMA4G, SERPINB4, SFRP2, SH2D1A, SH3GL1, SHC4, SLC20A2, SLIT2, SMAD4, SNAPC2, SNCA, SNU13, SOST, SOX2, SPATA13, SPCS3, SPOCK3, SPPL2A, SQLE, SRGAP2C, SRSF10, SSNA1, STC2, STX4, SYS1, TAF1B, TAOK2, TAP2, TBC1D25, TBCD, TBCE, TCEA2, TCP1, TH, TIMP1, TLR7, TLR9, TMEM102, TMEM135, TMEM150C, TMPRSS11D, TNFRSF1B, TOP2B, TRAF6, TRAPPC14, TREML4, TRIM62, UBE2K, USE1, USP1, USP27X, VAMP3, VGLL4, VMP1, VPS35, VPS72, VWC2, WEE1, WNT3, XBP1, YBX2, ZCCHC8, ZEB1, ZFHX3, ZFP57, ZIC3, ZMIZ1, ZNF233, ZNF724

Column: mmc5.xlsx-h_all_v2022_1_Hs_symbols-Unnamed_599
Genes (295): ABCD2, ABHD17A, ACSL5, ACTN4, ADIPOQ, AP3B1, APBB1, APBB2, APC, AR, ARHGAP40, ATG3, ATM, ATP1A1, ATP1A2, ATP1B3, ATP2B1, ATP5F1C, ATP6V0B, ATP6V1A, ATP7A, AUNIP, BAD, BARD1, BNIP3, BRF1, BTK, BUB1B, C5, CACNA1C, CADPS2, CALHM6, CAMK1D, CAMKMT, CATSPERG, CAV3, CAVIN4, CCAR1, CCDC88C, CCL19, CCL2, CD274, CD34, CD74, CDC26, CDK5RAP2, CEACAM1, CFAP20, CFAP44, CHMP1A, CHMP7, COA7, CSF1R, CTU1, CWH43, DDIT4, DNAJB2, ECEL1, EIF4ENIF1, EPPIN, FBXW7, FOXA3, FOXB1, FZD1, GIP, GJA1, GLRX2, GPR15LG, GRHPR, GRIK5, GSN, GUCY1B1, H3C13, H4C3, HBA2, HCAR2, HCFC1, HCFC2, HDAC9, HDGFL3, HECTD3, HEXB, HFE, HGF, HINT1, HK3, HLA-DRB1, HMGN3, HMOX2, HNRNPL, HOMER1, HORMAD1, HS6ST2, HSD17B3, HSP90AA1, HSP90B1, HSPA2, HSPA8, HSPD1, HTR2B, IDH3G, IDO1, IFNA17, IFNA5, IGSF21, IKBKG, IL1A, IL1B, IL6, IL7R, IMPACT, INCA1, INPP5K, IQGAP1, ITGA1, ITM2C, ITSN2, JADE1, KCNIP4, KCNT2, KCP, KCTD8, KIF3B, KIF5A, KIFC1, KIFC3, KIT, KITLG, KMT2A, KNDC1, KNL1, LAG3, LAMA1, LAMTOR1, LARP6, LCLAT1, LCMT2, LGALS3, LGALS7B, LMO7, LTA, MAGEB5, MAP2K6, MAP6D1, MATR3, MCHR1, MCU, MEIS1, MIEF1, MLST8, MMP2, MMP25, MMP8, MPZL1, MRPL13, MRPL41, MS4A1, MTIF2, NAA35, NCKAP1L, NDFIP1, NDUFAB1, NEFM, NF1, NF2, NFIC, NHERF1, NLRP2, NOS3, NOTCH2, NPB, NPM1, NR2F1, NSMCE2, NUP155, OAZ1, OR11H12, OR14A16, OR5K3, OR8U8, PAXIP1, PBK, PBRM1, PCDHB2, PDE4DIP, PER3, PGK1, PHF10, PHLDB2, PIN1, PLA2G5, PLPPR2, PLXNA2, PLXNB1, POLR3K, PON1, POU4F1, POU6F1, PPP3CA, PRKCE, PRKCZ, PRKDC, PRMT1, PROK2, PSEN1, PSG9, PSME1, PTGDS, PTGS2, QKI, RAB30, RAC2, RAP1A, RARA, RB1CC1, RBM20, RBM3, RBM4, RDX, RELA, RGN, RIPOR2, RPGR, RPL14, RPS25, RXFP4, S100A7, SCARB1, SCN4B, SEPSECS, SFRP2, SGSM3, SH3GL2, SLC22A1, SLC4A10, SLC6A11, SLC7A14, SLC7A3, SLIT2, SMAD5, SNAPC3, SNX10, SOX4, SPA17, SPDYE10, SPEF2, SPTBN4, SRD5A1, SSNA1, STING1, STK39, STOX2, STXBP1, STXBP6, SUFU, TBCE, TCP1, TENT4B, TENT5A, TIMP2, TLR2, TLR3, TLR8, TMEM165, TMTC4, TNF, TNFRSF4, TNKS, TOLLIP, TOMM70, TP53, TRAPPC1, TREM2, TWIST1, UBAP1L, UCHL5, USP30, USP4, USP50, UXS1, VCP, VPS9D1, VSIR, WASF1, WFDC10B, WIPF3, WNT5A, YBX1, YES1, YIPF1, YIPF7, ZBTB41, ZDHHC9, ZNF716, ZSCAN32

Column: mmc5.xlsx-h_all_v2022_1_Hs_symbols-Unnamed_600
Genes (292): ACSM6, ACTG1, ACVRL1, ADAM15, ADAT2, ADCK1, ADCY10, ADIPOQ, ADRA2C, AKTIP, ALG10, AMPD1, ANAPC2, ANG, AOAH, AP3D1, APC, ARF6, ARHGAP10, ARHGEF2, ATG5, ATP1A2, ATP2B1, ATP6V0D1, ATR, AVPR1B, BAX, BCR, BICD1, BIN1, BLZF1, BMP6, BUB1, BUB1B, C1GALT1, C6, CACNA1D, CALM2, CAMK2A, CAPZA1, CCAR2, CCL11, CCL20, CCR2, CD177, CDKL4, CEP135, CITED1, CNIH4, CNTN5, COP1, CPNE6, CXCL1, CXCL8, DAZ3, DCTN1, DDX46, DIXDC1, DRG1, DYNAP, DYNC1H1, EEF2K, ELOA2, ELOC, EPG5, ESPL1, F11R, FANCI, FBXO21, FBXW7, FOXK2, FZD7, GJA4, GPR179, GPR25, GRIN1, GSTP1, GUCA1C, HAND1, HCLS1, HGF, HIF1A, HKDC1, HLA-DRB1, HLCS, HNF4A, HNRNPU, HPD, HPGD, HRAS, HSD17B4, HSF1, HSP90AB1, HSPA1A, HSPA6, HSPA9, HSPE1, HTR1A, HTR2C, HTRA2, IAPP, IER3IP1, IFNA21, IFNA6, IFT140, IGBP1, IL1B, IL1R1, IL6R, INF2, INPP5E, INS, IPO5, IQANK1, ISL1, ITGA3, JPH3, KCNA1, KCNAB2, KCNG4, KLC1, LAMA2, LHX2, LIF, LIN7C, LIPG, LITAF, LPAR4, LTF, MAP2K7, MED1, MEIS2, MELK, MEX3C, MICB, MLLT1, MMP14, MMP26, MMP9, MOGAT2, MR1, MRPL36, MTRR, NAPSA, NCCRP1, NCKAP5, NDFIP2, NDN, NDUFB1, NEFH, NEURL1B, NF2, NFATC4, NFIX, NOD2, NOS1, NOTCH3, NPM1, NR2F2, NRARP, NRGN, NRP2, NSFL1C, NSRP1, OAZ2, OR1D5, OR5K4, PAK2, PAXX, PCDHAC2, PCK1, PCYT1B, PDPK1, PDZD7, PGF, PGK2, PGM1, PICK1, PITHD1, PKD1, PKP4, PLCB2, PLG, PLXNB1, PLXNB3, PNRC2, POLR3B, PON3, PPARA, PRKAA1, PRKCA, PRKD1, PRKDC, PSMA1, PSME2, PTCH1, PTGER1, PTGER3, PVALEF, PYCARD, RAB15, RAB1A, RAB23, RAB9A, RAF1, RALGAPA2, RAN, RAP2B, RARB, RC3H2, RCVRN, REG1A, RGS7BP, RHOA, RHOB, RNF114, RNF175, RORA, RPL14, RPS26, RPS6KA6, S100A8, SCN5A, SEMA3E, SERTAD3, SF3A2, SFN, SFRP2, SH3GL3, SHANK3, SLC25A23, SLC35B3, SLC60A2, SLC8A1, SLC8A3, SMAD7, SNAP25, SNRNP70, SOCS3, SOD1, SOX8, SOX9, SRD5A2, ST8SIA6, STN1, STXBP2, SYNJ1, SYNJ2BP, SYS1, TAOK3, TBC1D5, TCP1, TESPA1, TIMP3, TKFC, TLR4, TM6SF2, TMEM165, TMOD4, TNFRSF1A, TNFSF11, TNS3, TP73, TPR, TRAPPC11, TRIM39, TRIM64C, TSPAN33, TUBA8, TUBB8, TXK, UPB1, UPF1, USP14, VAMP4, VDR, VPS11, WDR76, WFS1, WNT16, WNT4, WNT7A, YBX1, ZAP70, ZBP1, ZBTB32, ZCCHC4, ZDHHC21, ZDHHC9, ZNF727, ZP3, ZP4

Column: mmc5.xlsx-h_all_v2022_1_Hs_symbols-Unnamed_601
Genes (297): ABCC8, ABCD4, ACACA, ACE2, ACSF2, ADAMTS12, ADAMTS2, ADAMTS4, AEN, AKR1D1, AMDHD2, ANAPC1, ANGPT4, ANKRD53, ANXA2, APOBEC1, ARAF, ATG9B, ATP13A5, ATP1A3, ATP6V1B1, ATXN7, BBS1, BCR, BMP7, BRSK2, BRWD1, C1GALT1C1, CABP1, CACNA1E, CALM3, CAMK2G, CASP3, CASP8, CASP8AP2, CATSPERQ, CAV1, CCDC93, CCL21, CCL24, CCR10, CCT3, CENPW, CERS2, CITED1, CMPK1, COLQ, CTNNA3, CXCL2, DAZ2, DDX49, DGCR8, DLL1, DNAJB1, DOCK4, DPYSL5, DYNLT1, DYNLT3, EPHA10, ERI1, ESRRA, EXD2, FOXB2, FOXD4L3, FOXJ2, FXYD2, GAB2, GJA5, GJB3, GPI, GRIN2A, HDAC1, HESX1, HILPDA, HIP1R, HLA-E, HM13, HMGB1, HMGCL, HNF4G, HOXA2, HPN, HPX, HRC, HSF2, HSPA1A, HSPA1B, HSPB1, HSPD1, HTR1B, HTR3A, HTRA2, HYDIN, ICAM1, IFNA7, IFNB1, IFNK, IFT20, IGF2, IL10, IL1RAP, IL38, IL6ST, INSM1, IQGAP3, ITGA1, ITGA4, JADE1, KCNA2, KCNAB2, KCNB2, KIAA0586, KIF11, KNTC1, KPNA1, LAMA3, LAMP2, LAPTM5, LPO, LY9, MAF, MAGEL2, MAP3K12, MAP3K7, MAPK1, MAPK9, MAPKAP1, MATR3, MBD2, MEN1, MIF, MLLT3, MMP14, MMP19, MMP27, MRPL34, MRPS2, MS4A3, MSH2, MSH6, MSRB1, MT-ATP6, MVD, MYOCD, NCOR1, NDUFB2, NEFL, NFATC4, NFIB, NFKB1, NHERF1, NKD1, NLRP2B, NOTCH4, NPR3, NR1D1, NR2E1, NRG1, NRP1, NSFL1C, NT5E, NTN1, NTRK1, NUP93, NUP98, OCRL, OR4F21, OR52B6, OR6C65, OR9G4, PAF1, PAK3, PAK5, PAN2, PARP11, PCDHAC1, PFN3, PGM1, PHF20, PIGR, PIGY, PIGZ, PKD2, PLA2G2F, PLAAT4, PLCB3, PLCG1, PLXNA4, PLXNB3, PMAIP1, POLM, POLR3E, PPARD, PPP3CA, PRAMEF9, PRKACA, PRKCD, PRKCH, PRKD1, PRLR, PRNP, PSEN1, PSMA8, PSMD7, PSMG4, PTCH1, PTGER2, PTGES2, PTPN11, PTX3, RAB11A, RAB3A, RAD18, RAD21L1, RALA, RANGRF, RARG, RCN3, RDH11, REG1B, RET, RGMA, RGS2, RHOH, RNF126, ROCK2, RPL11, RPS27, RSPO1, S100A9, SAR1B, SCN7A, SCX, SEC24C, SEMA4A, SEMA5B, SEMA6D, SEPTIN2, SERPINF2, SERTAD1, SF3B3, SGCD, SGTA, SLC22A13, SLC22A16, SLC25A1, SLC27A1, SLC2A14, SLC39A13, SLC7A1, SMYD3, SND1, SNRPA1, SNX2, SOCS1, SOCS5, SOX10, SOX4, SPATA7, SRC, STRBP, STXBP3, SYAP1, TADA2B, TEK, TERT, THEMIS, THRA, TIMP4, TMEFF1, TMEM176A, TMIGD1, TMOD3, TNF, TP53INP1, TP73, TPK1, TPR, TRPM3, TTYH1, TUBB2B, TUBB8B, TWIST1, TYK2, UBE2O, UBE2S, UBP1, VILL, VIM, VSX1, WASL, WNT1, WNT10B, WWOX, XK, YTHDF2, ZW10

Column: mmc5.xlsx-h_all_v2022_1_Hs_symbols-Unnamed_602
Genes (292): ACAD8, ACTG1, ADAMTS3, ADIPOQ, AHI1, AKAP5, ANKRD1, ANKRD39, ANO9, ANTKMT, APOA1, ARV1, ATP11C, ATP12A, ATP2A1, ATP2A3, ATP5F1A, ATP6V1B1, ATP6V1B2, ATP8A2, BAX, BCL3, BCS1L, BIRC3, BLOC1S3, BMPR1A, BOK, BUB1B, BUB3, C15orf62, CACNA2D4, CALM1, CAMK2B, CAPZB, CARD10, CAST, CAV3, CCK, CCL22, CCN3, CCND2, CD180, CD274, CD36, CGA, CLOCK, CLTRN, CNOT12, COX8C, CPAP, CRIPT, CROCC, CTNNBIP1, CX3CL1, CXCL3, DAZ4, DDR1, DEK, DENND6B, DLGAP5, DNAH7, DYNLT2, DYNLT4, EGFL8, EGLN1, EML4, ENPP7, EPHA10, ERAP1, EXO5, FADS2, FFAR3, FLAD1, FOXB1, FZD5, GABRQ, GAL3ST1, GAST, GLUL, GNL3L, GPER1, GPLD1, GRIN2B, H2BW2, H3C12, HAMP, HAND2, HCAR2, HDAC2, HDAC9, HEG1, HELZ, HES1, HES3, HIC1, HLA-DRB1, HLA-F, HMGB2, HMGCS2, HMOX1, HOXA7, HRAS, HRH1, HSD3B7, HSP90AA1, HSPA8, HTR2A, IFNA8, IFT20, IFT56, IL12A, IL2, IL36RN, IL7, INAVA, IQGAP1, IRGM, ITGA10, ITGA2, ITGB1, ITPA, KBTBD13, KCMF1, KCNA3, KCNIP2, KCNQ1, KIFC1, KLF7, KNL1, KPNA2, KRT18, LARP1, LCK, LGALS9C, LRP1, LRP12, LYZL6, MAFG, MAPK3, MAPK9, MAVS, MCHR1, MCIDAS, MED1, MEOX1, MLH1, MLLT6, MMP15, MMP28, MNAT1, MOGAT2, MPDZ, MRPL18, MRPL32, MRS2, MS4A2, MSI1, MSN, MSX1, MT-ATP8, MTSS1, MVK, NAT10, NCK1, NDST2, NDUFB3, NEK2, NEUROG3, NEXN, NFKB1, NFKB2, NGF, NLGN3, NPLOC4, NTRK1, NTRK2, NVL, OBSCN, ONECUT1, OPHN1, OR2AT4, OR5B3, OR6C68, OR8K3, P2RY12, PARP14, PCDHA13, PCNA, PDE5A, PDX1, PEX19, PIF1, PIK3C2A, PKHD1, PLAA, PLCD1, PLCG2, PLXNB3, PML, PNRC2, POLR1B, POMT2, POU3F3, PPIP5K1, PPP3CB, PPP5C, PRKAG2, PRKCE, PRKCH, PRNP, PSEN2, PSMD1, PTEN, PTGER4, PTGS2, PYCARD, PYGB, RAB13, RALB, RASL11A, RB1, RBPJ, RELA, RGS12, RHOC, RNF216, RNF225, RNFT1, RPL26L1, RPS19, RPS27A, S100A12, SART1, SCN8A, SCYL3, SDF2, SERPING1, SFRP1, SHBG, SHH, SHISA7, SKA2, SLAMF8, SLC30A1, SLC35H1, SLC45A3, SMAD4, SMDT1, SNRPB2, SNX17, SOX11, SPRED3, STK39, STMN3, SUOX, SURF1, TESK1, TGFBR1, THRB, TLR10, TMBIM1, TMF1, TMOD2, TNFRSF8, TOMM70, TP53, TRAF2, TRHDE, TRPM2, TRPV5, TSG101, TSLIG3B, TYRO3, UBAC2, UBE2D1, UBE2U, UBL5, UPB1, USP17L8, VAMP2, VAV2, VIP, VPS35, WDR44, WNT10B, WNT3A, WNT9A, XIAP, YIF1B, YWHAH, ZMAT3, ZNF287

Column: mmc5.xlsx-h_all_v2022_1_Hs_symbols-Unnamed_603
Genes (292): ACR, ACTBL2, ACTN4, ACTR8, ACVRL1, ADA2, ADAMTS2, ADAMTS9, AGPAT5, AKTIP, ALKAL2, ANGPTL4, ANKH, APLP1, AQP11, ARID4A, ARID5B, ARRB2, ARTN, ATP1A4, AURKB, AXL, BAG6, BDKRB1, BIRC5, BLOC1S5, BMP2, BOC, BOLA2, BRWD1, CABP5, CACNA1F, CAMK1G, CARD10, CBL, CCL23, CD19, CD244, CD36, CDA, CDADC1, CDK1, CDK5R1, CECR2, CFB, CHST1, COLEC11, COPS7B, CSRP3, CTC1, CXCL1, CXCR5, CYP7B1, DCLRE1A, DCLRE1B, DIXDC1, DNAJA1, DNAJC3, DOK2, DSN1, DUOX1, DYNLT1, EAPP, EDEM2, EIF5A2, ELOVL5, EPHA6, ESPL1, FASLG, FEM1C, FEZF1, FFAR4, FIS1, FOXA1, FOXP1, FUNDC2, FXR2, FZD1, GJB5, GML, GPIHBP1, GPR157, GPR25, GRIN2C, GRP, GSN, H2AC20, H2BC5, H4C15, HDAC3, HDGF, HGF, HIF1A, HLA-G, HLCS, HMGA1, HMOX1, HNRNPA1, HPCA, HRC, HRH2, HSD3B1, HSP90AB1, HSP90B1, HTR2A, HTR2B, IFNA10, IFNG, IL12B, IL2RA, IL36A, IL7R, ILDR2, IMPACT, INSIG2, IRF1, ITGA5, ITGA8, ITPKA, ITPKC, ITSN1, IVD, KCNA4, KCTD8, KDR, KIF25, KIZ, KLF15, KRT18, LAMA3, LAMA4, LMNA, LMOD3, LPAR5, LRP2, LRP8, LYN, LYZL6, MAGEA1, MAGEL2, MAML1, MAPKAPK3, MAVS, MCRIP1, MDFIC, MEOX2, METTL5, MMP19, MMP3, MMP8, MRPL11, MSN, MT-CO1, MT3, MTF1, NAGA, NAV2, NDE1, NDUFB4, NECTIN2, NEIL3, NEUROG1, NFKBIA, NFKBIL1, NHERF1, NOS2, NOX1, NPHP3, NPPA, NPPB, NRAP, NRARP, NRP2, NTRK2, NUDT7, NUP205, OPN4, OPRK1, OR10A2, OR9K2, OS9, PCDHA12, PEBP1, PEX2, PHC3, PHF21A, PHF6, PHOSPHO1, PHYH, PIK3CA, PINK1, PITHD1, PKD1L3, PKMYT1, PLAGL1, PLCG1, PLEKHM1, PNLIP, POU4F2, PPARA, PPARG, PPP3CC, PRDM1, PRKAR2B, PRKCI, PRKN, PRLR, PROX1, PSMD12, PTGFR, PTGS2, PTPN12, RABIF, RAP1A, RBL1, RBMXL1, RBP3, RBP4, REN, RHOD, RIPOR2, RIT2, RNF14, ROCK2, ROR2, RPS28, RRN3, RRP7A, RRP9, RTCB, RTN2, SCN9A, SENP1, SERPINA1, SET, SF1, SHANK1, SHC1, SHISA9, SIX4, SKAP1, SLC24A1, SLC24A3, SLC25A12, SLC25A16, SLC44A2, SLC4A8, SLC9A1, SLCO4C1, SLIT1, SNRPC, SNX9, SPARC, SPHK2, SRI, SSH1, STBD1, SURF1, SYN1, SYTL4, TAF4B, TBPL1, TERT, TGFBR2, TIMP1, TMEM134, TMF1, TMOD1, TOP2A, TOR1B, TP53INP2, TPCN1, TRAF3, TRIM46, TRIM56, TRPC1, TST, TTLL13, TTYH1, TUBB2A, TYROBP, UBE2D3, UGT1A10, UNC5C, USP17L7, VEGFA, VPS11, WDR35, XBP1, YIPF6, ZFP69, ZNF706

Column: mmc5.xlsx-h_all_v2022_1_Hs_symbols-Unnamed_604
Genes (295): ABT1, ACKR3, ACTC1, ACTR10, ADAMTS1, ADIPOQ, AICDA, ALDOA, ALG2, ANK3, AP1AR, APAF1, APBA3, ARIH2, ASTL, ATP1B1, ATP2A2, ATP2C1, ATRX, BBS1, BBS2, BDKRB2, BHLHE40, BICRA, BMP7, BRCC3, C7, CACNA1S, CAD, CALM1, CALM2, CALML3, CAVIN1, CBLB, CBX2, CCL24, CD151, CD33, CD38, CELF4, CEP57, CHCHD2, CHFR, CLEC3B, CLK4, CLOCK, CNOT2, COASY, CPEB4, CTC1, CTSA, CUEDC2, CXCL2, CYCS, CYP27C1, DBF4B, DCLRE1C, DDR2, DENND1C, ELOVL5, ENY2, EXOG, FABP9, FAM20A, FFAR2, FURIN, FZD4, FZD7, FZD9, GALNTL6, GBP6, GINS1, GINS4, GJB4, GML, GNAT3, GNG5, GNGT1, GOLGA7, GPAM, GPER1, GPR143, GPR26, GPRC5A, GRIN2D, GSK3B, GSPT2, GSTP1, H4C11, H4C8, HDAC8, HEXB, HIP1, HLX, HMGB1, HNF4A, HNRNPA2B1, HOMER3, HOXB3, HSD17B12, HSD3B2, HSPA1A, HSPA1L, HSPD1, HTR1A, HTR2B, HTR2C, HTR3E, ID1, IFNA13, IFNGR1, IFT20, IL10, IL12RB1, IL2RG, IL37, IL4, INPP5K, IRF2, ITGB2, JAG2, KAT2B, KCNA6, KCNK18, KCNK5, KCNQ5, KCTD21, KDM5A, KIAA0753, KIF22, KIF24, KIT, KNTC1, L1CAM, LAMA5, LGI1, LPIN3, LRP3, LUM, MAGEA2, MAGED1, MAP1B, MICAL1, MICAL3, MITF, MMP7, MPL, MRGBP, MRPL15, MRPL9, MRPS34, MRPS35, MSX1, MT-CO2, MTX3, MUC1, MUSK, NARS1, NCOR1, NDFIP2, NDUFB5, NFKBIB, NFKBIZ, NFYA, NGFR, NKX3-1, NPR1, NR4A1, NRG1, NRP1, NTF3, NTN1, NUP43, OPN1MW, OR4Q3, OR6C2, OVOL3, P2RX4, PACSIN1, PARP11, PARP14, PAX2, PCDHA11, PDE4B, PDE4D, PDGFA, PEPD, PEX7, PIK3CB, PINK1, PKLR, PLCG2, PLEC, PNPLA3, PPA2, PPIA, PPP3R1, PRELID3A, PRKCH, PRKCI, PRKD1, PRMT1, PRMT2, PRNP, PSMB4, PSMD11, PTDSS1, PTGS2, PTPRJ, PTTG1, QKI, RAB7B, RAC1, RAP1B, RB1CC1, RBL2, RDX, RELN, REST, RGS7BP, RHOA, RHOB, RNF20, ROR2, RPS29, RSPH4A, SCGB1A1, SCN10A, SCN7A, SELENOF, SEMA3B, SEMA4C, SEMA5B, SERPINA4, SETD2, SETD3, SFRP1, SH2D1A, SH3KBP1, SHANK3, SHARPIN, SHH, SLC11A1, SLC39A13, SLIT3, SNRPD3, SORT1, SPINT1, SRF, SSNA1, ST8SIA3, STARD13, STARD6, SYN2, SYNJ1, SYT8, TAF5L, TBX4, TBXAS1, TDRD12, TFAP4, TFPT, TIMP2, TMEM176A, TNFAIP1, TNN, TNNT1, TOR2A, TP53, TRAF2, TRAF6, TRAPPC1, TRAPPC2, TRERF1, TRIM8, TRPC3, TSPEAR, TUFM, UBE3A, UGT1A8, UNKL, USP15, USP29, USP50, VEGFB, WAC, WASHC2A, WASHC3, WDR45B, WNT4, XDH, XPO1, XPR1, ZFP36, ZMIZ1

Column: mmc5.xlsx-h_all_v2022_1_Hs_symbols-Unnamed_605
Genes (292): A4GNT, ACTB, ADCY6, AGAP5, AHI1, AKAP12, AKAP6, AMPD2, ANGPTL1, ANXA1, APEX1, APOA2, APOF, APP, ARAF, ARF6, ARHGAP24, ARR3, ASCL1, ASH1L, ASPH, ATF4, ATP1B2, ATP2A3, ATP5MC3, ATP6V0A1, AZI2, AZU1, BAD, BBOF1, BBS2, BDH2, BID, BLM, BNIP1, BNIP3L, BRK1, BTNL2, C1QTNF8, C8A, CACNA2D1, CALM3, CALR, CAMK2D, CAMKV, CAND1, CCL25, CCM2, CCND1, CCS, CD1E, CD36, CDK1, CDK5R1, CDYL, CEP350, CEP85L, CHMP4C, CITED1, CNOT3, CPM, CRNKL1, CXCL3, CYB5R4, DCAF8L2, DCHS1, DDX39B, DDX56, DERA, DHX58, DIRAS2, DNASE2B, DRD1, EEF1E1, EEF2K, ELMO1, ENDOV, EPHA6, FABP12, FCGR1A, FEZF2, FHOD3, FIS1, FKBPL, GABBR2, GJB2, GLUD1, GNAI1, GNAT3, GNL1, GPR108, GPR27, GPR31, GRB2, GRM1, GSN, GTF2F1, GUF1, H2BC21, H4C15, HELT, HIF1A, HINT1, HIP1R, HMGB2, HNRNPAB, HOMER2, HOXB4, HPX, HSD11B1, HSPA1L, HSPA2, HTR1B, HTR3A, HTT, HYAL2, ID2, ID3, IFNA14, IFNW1, IGF1R, IL12B, IL15, IL36B, IL4, IL6, INSYN1, IP6K1, IRF3, JAK2, KCNK6, KIF19, KIF24, KLHL31, KLRC4, KRT26, LAMB1, LDLR, LGMN, LRP4, LRRC8A, MACROH2A1, MAGEA3, MAPT, METRN, MMP14, MMP8, MPZ, MRNIP, MRPL1, MRPL22, MSX2, MT-CO3, MX2, MXI1, MYC, MYO19, NCOR2, NDUFB6, NDUFS7, NFKBIE, NFYB, NGLY1, NKX3-1, NLGN2, NOG, NPAT, NR3C1, NR4A2, NRARP, NRCAM, NT5DC2, NTRK1, NUDT15, NUDT2, NUMA1, NUMB, NUP107, OR4M1, OR5AL1, OR6C4, OTUD7B, P2RY6, PAX6, PCDHA10, PDE8A, PDHX, PEX12, PEX5, PGR, PICK1, PIK3CD, PKM, PLD1, PLEKHG2, PLK1, PMPCB, PNPLA7, PPARA, PPP3R2, PRKCE, PRKD1, PRKDC, PROX1, PSMD12, PTGIR, PTPN1, PTPN6, PTPRS, RAC2, RAP1GDS1, RBBP4, RELN, RGS8, RHOF, RNF6, RPRD1A, RRBP1, S100A8, SCGB1A1, SCNN1A, SCNN1B, SCYL1, SEL1L, SEMA5B, SERPINB6, SERPINE1, SETDB1, SFRP2, SGK1, SIAH1, SLC1A1, SLC25A12, SLC44A4, SLC4A4, SLC5A7, SMARCA1, SMARCC1, SMURF2, SNAI2, SOCS2, SOX8, SPAG6, SPC25, SPN, SPOCK2, SRGN, STC1, SUPT5H, SYP, TBX19, TBX20, TBX21, TCAP, TDO2, TEK, TFDP1, TK1, TMEM106B, TMEM107, TMEM63A, TMPRSS12, TNF, TNKS2, TNNT2, TRAF2, TRAF5, TRIM25, TRIM36, TRIM59, TRIM72, TRPC4, TRPM2, TYMS, UBAC2, UGT1A7, UGT8, UQCC2, USP2, VAPB, VAV1, VEGFC, VPS13C, VPS52, VPS54, WNT4, YPEL2, YY1, ZBTB11, ZDHHC8, ZIC3, ZPR1

Column: mmc5.xlsx-h_all_v2022_1_Hs_symbols-Unnamed_606
Genes (291): ABCE1, ACACB, ACADM, ACSM2B, ACTG1, ADCY8, AKIRIN2, ALKBH8, AMIGO1, ANKRD1, ANO9, APBB1, APOA4, APOB, ARG1, ARHGEF7, ASAP1, ASCL2, ASXL3, ATG5, ATP1B3, ATP2B4, ATP6V0C, ATP6V1B1, ATXN7L3, BAP1, BATF3, BIRC7, BMP3, BNIP3, C8B, CACNB1, CALU, CAMK2G, CARD9, CARTPT, CASQ1, CATSPER3, CBS, CCDC170, CCL2, CD40, CD55, CDADC1, CFLAR, CHMP4A, CHRM5, CNOT4, CPAP, CREB3L1, CRTAM, CTR9, CUL4A, CYBC1, DAZ4, DDRGK1, DOK7, DPPA3, DUS2, EIF2AK2, EXOSC5, FCN3, FIG4, FMNL1, FZR1, GALNT4, GCM2, GDF15, GDF3, GDF6, GK, GLUD2, GNAI2, GOLGA6B, GPER1, GPR32, GPS2, GRM5, GRN, GSK3A, GSKIP, GSTA3, GSTO1, GTF2H2, H3C13, H3C4, HADH, HAUS7, HDAC2, HES1, HGF, HLA-DRB1, HMGCR, HMGCS2, HNRNPD, HOMER1, HOXB8, HRAS, HSD11B2, HSF1, HSPA2, HSPA5, HTR2A, IFNA16, IL12RB1, IL18, IL36G, IL4R, INO80, IQSEC1, IRF4, ITGB3, JAM2, JUN, KCNB1, KDM3A, KRT18, KRTAP12-2, LAMA2, LAMB2, LAPTM5, LCE6A, LDLRAD4, LEPROT, LIN28B, LMOD2, LRP6, LRRTM3, LYZ, MACROH2A1, MAGEA4, MARCKSL1, MAS1, MDM2, MEX3D, MIEF1, MINK1, MMP9, MNDA, MNX1, MRM2, MRPL44, MST1R, MSX1, MT-CYB, MTA1, MTMR2, MYB, MYCN, NAGPA, NCBP1, NDUFA13, NDUFB7, NFKBIL1, NFYC, NKX6-1, NLGN3, NPEPPS, NPM1, NR1D1, NRBP2, NTRK2, NUCKS1, NUMB, NUMBL, OCA2, OR52E1, OR8S1, ORMDL2, PANK3, PCDHA8, PCSK7, PDGFB, PDIA2, PFAS, PGGT1B, PHF10, PIK3R1, PLA2G1B, PLD2, PLN, PLRG1, PLXDC1, PNMA3, PNPT1, POM121, POR, PPAN, PPARD, PPP5C, PRDX2, PRKCA, PRKCZ, PRKD1, PRR7, PSEN1, PSMD13, PSTPIP1, PTAFR, PTDSS2, PTK2, PTPN11, PTPN2, PTX3, RAB11FIP3, RAB12, RAB43, RAPSN, RBBP7, RET, RGS7, RNF111, RNF113A, ROBO2, ROBO4, RPS6KA5, RRAGD, RUNX1, RUNX2, S100A14, S100A9, SARS1, SAV1, SCNN1B, SDCBP, SDF4, SEPTIN7, SERPINB2, SFN, SFTPD, SHISA6, SIAH1, SIAH2, SIAH3, SLC11A2, SLC2A9, SLC35E4, SLC40A1, SLC5A6, SLC6A19, SMARCA2, SMOC2, SON, SOX6, SPINK9, SPPL2B, SRF, SRPRB, STIM1, SYPL1, SYT13, TACSTD2, TAS1R2, TBC1D10A, TBX18, TCTN1, TECR, TELO2, TENT5C, TESMIN, TET1, TGFA, TIRAP, TLL1, TLN2, TMEM108, TNFRSF1B, TNNT3, TOMM70, TP53, TRAF3, TRIP6, TRPC5, TRPV4, TRPV5, TSC2, TSG101, TTI2, TUBB8, UBE2N, UGT1A6, UPK1B, USP17L2, VCAM1, VWC2L, WARS1, WDPCP, XCL1, ZDHHC1, ZDHHC2, ZNF777

Column: mmc5.xlsx-h_all_v2022_1_Hs_symbols-Unnamed_607
Genes (293): ACADL, ACBD3, ACE2, ACER2, ACSBG2, ADAM9, ALKBH1, ANKRD28, ANOS1, APBB1, APOBEC1, AQP11, AQP4, ARHGAP32, ARHGAP4, ARHGAP44, ARRB2, ATP2A2, ATP2B1, ATP2B4, ATP6AP1, ATXN2, AZGP1, B4GALT4, B9D1, BAD, BBS4, BRCA2, BRD7, BRK1, BSN, C8G, CABP5, CACNA1I, CACNB2, CAPZA3, CARD10, CASP1, CAV2, CCL3, CCP110, CD200, CD38, CD40LG, CDC40, CDC6, CHD1L, CLPSL1, CNOT9, COPZ2, CRTAM, CRYL1, CSDE1, CUL3, CX3CL1, CXXC1, CYB5R4, DBNL, DDR2, DDX21, DDX25, DHX33, DMAC2L, DMAP1, DNAAF19, DOCK1, DUOX2, DUSP22, DYNC1LI2, EBAG9, EEFSEC, EIF4A3, EIF4ENIF1, EIF6, EPHA6, FBXL22, FGF19, FN3KRP, FOXO4, FZD3, GLUL, GNAI3, GPIHBP1, GPR150, GPX1, GRM6, GTF2H2C, H2BC13, HCN1, HCN2, HCRT, HDGFL3, HLA-G, HMGB1, HMHB1, HMOX1, HNRNPL, HOMER1, HRG, HSD17B3, HSD3B1, HSPA8, HTR2B, HUS1, ICA1, IFNA17, IFNK, IFNL2, IFT74, IGF1, IGF1R, IL13, IL1RN, IL5, IPO5, IQGAP1, IRF2BP2, IRF5, ITGB1BP1, ITSN2, JAM3, KCNC1, KCNK18, KICS2, KIF20B, KIF27, KLHL25, KREMEN1, KRTAP12-1, LAMA3, LAMB3, LIPA, LOC100533997, LPGAT1, LRP1, LRRC59, LRSAM1, MAPK8IP1, MAX, MEAF6, MEGF10, MICAL1, MMAB, MMS19, MPPE1, MSX2, MT-ND1, MTCP1, MTHFD1, MTMR9, MUS81, MYBL1, MYD88, NCK1, NCKAP1L, NDFIP1, NDUFB8, NGF, NGLY1, NHLH1, NHLRC1, NLE1, NMB, NOS1, NPM1, NPY2R, NSD2, NSUN2, NTRK3, NUP155, OCRL, ODAD2, ODF1, OR4M2, OR6S1, OSGIN1, OXSR1, PACSIN3, PCCA, PCDHA7, PCID2, PDGFA, PFKFB1, PGR, PHEX, PIK3R2, PLA2G12A, PLA2G4A, PLEK, PLSCR1, PLXNA3, POU3F2, PPARG, PPIA, PRKCG, PRKCQ, PRKCZ, PRMT1, PRPF40A, PSEN1, PSMD4, PTAFR, PTCH1, PTGES, PTK6, PTPN6, PUM1, QTRT1, RAB14, RAET1G, RAX, RBL1, RBM4, RFC2, RHOF, RHOU, RIC1, RMND5B, RNASEH2B, RNASEL, RNF103, ROCK1, RSL24D1, S100A12, SAFB2, SALL3, SALL4, SCG5, SCNN1D, SERPINE2, SH3GLB1, SLC12A5, SLC25A46, SLC35D3, SLC4A8, SLC6A17, SLC6A19, SLIT2, SMARCA4, SMO, SMPD3, SMTN, SNX6, SOD1, SOX2, SPDYE1, ST8SIA2, STX4, SYT1, TACSTD2, TAS1R1, TBC1D24, TH, TLL2, TMEM106B, TMEM161A, TMEM59, TMOD1, TMX3, TNF, TNKS2, TNMD, TNP1, TNR, TP63, TRAPPC2, TRIM39, TRIM72, TRPC6, TSHR, TSPOAP1, TTN, TUBB2B, TUBG1, TULP4, UBE2W, UBQLN1, UGCG, UGT1A9, ULBP3, UPF3B, VAMP8, VEGFA, VIPAS39, VPS13C, VPS37A, WFDC1, WNK1, WNT5A, YWHAH, ZDHHC8, ZNF326, ZPR1

Column: mmc5.xlsx-h_all_v2022_1_Hs_symbols-Unnamed_608
Genes (288): ABHD17C, ACER2, ACOX2, ADPRS, AEN, AHDC1, AIDA, AKAP12, AKAP5, AKAP6, ALKBH5, ALPK3, ANAPC11, APEX1, APOE, ASB8, ASIC1, ATP2B2, ATP6V1F, B4GALT3, BABAM2, BCR, BMP4, BNIP3L, BOLL, BTG2, C9, CACNA1H, CACNB3, CANX, CASTOR2, CCL5, CCNB1, CD68, CDC20, CDC42, CDK5R2, CELSR1, CEP57, CEP63, CFAP141, CLSTN3, CMTM6, CNOT7, COG7, CPLX3, CPTP, CTAGE6, CXCL16, DCDC2C, DCLRE1C, DCPH1, DEF6, DENND1B, DHTKD1, DLG5, DNAJB2, DTNBP1, DUS3L, ECSCR, EGLN1, EI24, ELP3, EPCAM, FBXL8, FBXW7, FDXACB1, FERMT1, FGFBP1, FMN2, FOXA2, FOXK2, FOXP1, FXR1, GFRAL, GNA11, GOLGA2, GPIHBP1, GPR34, GPX4, GRM5, GRM7, GTF2H2C_2, H2AZ1, H2BC12, H3Y1, HAUS8, HCRTR1, HECW2, HES1, HES2, HGF, HGS, HHEX, HMCES, HMGB1, HMGB2, HMSD, HNRNPU, HOPX, HOXC8, HSD17B2, HSD3B2, HSP90AA1, HTR3E, HYAL2, IFNA21, IFT140, IGF1R, IKBKB, IL19, IL2, IL36G, IL6, ILK, IRF6, ITPKB, JPT2, KCNA1, KCNC2, KCNQ5, KIAA1210, KLHL12, KNOP1, KRTAP10-10, LAGE3, LDLR, LGMN, LHX2, LIAT1, LRP2, LRRK1, LRRN3, MAGEA6, MAN2A2, MAPK1, MC2R, MED1, MED12, MED16, METTL2A, MICALL2, MLST8, MLXIPL, MPL, MSX1, MT-ND2, MTHFD1, MTHFR, MTMR9, MUC1, MYBL2, MYH9, MYO15A, NANOS3, NAPB, NDUFB9, NHLH2, NLRP2B, NLRX1, NMBR, NMNAT3, NOS1, NOS1AP, NOS3, NPPA, NR1D1, NR2E1, NR3C2, NR4A1, NRP2, NSFL1C, NUCLEOLIN, NUMA1, ODF2, OGFOD1, OLR1, OR13C2, OR5AC2, OR5T3, OR6F1, PARP9, PCDHA6, PCNP, PDE7B, PDGFB, PDGFRA, PFKFB2, PHEX, PIGP, PILRB, PIM3, PIN1, PIP5K1A, PKN3, PLA2G5, PLEKHG2, PLP1, PML, POP5, POU3F2, POU4F1, PRDM12, PREPL, PRKCD, PRKCZ, PRM3, PRMT2, PSEN1, PSEN2, PSMB4, PTCH1, PTDSS2, PTEN, PTH, PTK2, PTPN11, PTPRC, PUDP, RAB2A, RAB7B, RC3H2, RFC3, RFLNB, RHOA, RHOG, RNF148, ROCK1, ROR1, RPE65, RPH3AL, RPL30, RPL4, RPUSD3, SAA1, SCNN1G, SDCBP, SERPINB10, SERPINB5, SERPINE1, SGPL1, SHB, SIAH2, SKAP1, SLC26A9, SLC35D3, SMARCB1, SNRPB, SNX8, SP3, SST, STMN3, STXBP3, SYT4, TBK1, TCIM, TEDC2, TICAM2, TM7SF2, TMEM230, TNC, TNFRSF11A, TNFRSF19, TNP2, TOP2B, TP53, TPGS1, TPM1, TRAPPC12, TRPM2, TUBA4A, UBC, UHRF1, UPF3A, UPK2, USP7, VAMP4, VEGFB, VEZT, VPS11, VPS18, WBP1L, WNT5A, WNT7A, XYLB, ZDHHC2, ZFP36, ZMIZ1

Column: mmc5.xlsx-h_all_v2022_1_Hs_symbols-Unnamed_609
Genes (293): ABCB5, ABCC8, ACAT1, ACLY, ACVR2A, ANKRD27, ANKRD42, ANXA2, AP3D1, APBB2, APOB, AQP3, AREG, ARID1B, ARPIN, ARRB1, ATAD5, ATF3, ATG5, ATP2B3, ATP2B4, ATP4B, ATP7A, AVPR1A, AXIN1, B4GALT2, BBS2, BBS4, BCAR1, BCCIP, BDKRB1, BIN3, BIRC2, BMP1, BNIP3, CACNA1G, CACNB4, CAPN1, CASP4, CCDC61, CCL20, CD19, CDC42, CDIP1, CDK2AP1, CDK5RAP3, CEP290, CHP2, CLEC7A, COG2, COG8, COP1, CPLX3, CTTNBP2, DCP1A, DEDD, DNAH7, DNAJA1, DNAJB2, DOCK10, DOCK4, EHD4, EIF2AK4, ELOVL3, EMC4, ENTPD7, EXO5, FBXO31, FFAR3, FNIP1, FOXA1, FOXL2NB, FRMPD4, FXYD2, GJB5, GK2, GNA12, GORAB, GPR31, GPX2, GRINA, GRK4, GRM8, GSC2, GSPT1, GYPA, HAMP, HCRTR2, HIF1A, HMGCR, HSD11B2, HSD3B1, HSP90AB1, HSPA1A, HYAL1, IDO1, IER5, IFNB1, IGF2, IGF2R, IGHMBP2, IL20, IL23A, IL6R, ILF3, ING1, IRAK1, IRF7, IRS2, ITM2C, ITPR1, JAK2, KBTBD8, KCNC3, KCNK13, KCNT1, KIF21A, KLK4, KLK9, L1CAM, LAMA4, LEP, LHX8, LIPM, LNPEP, LOC102723407, LRP4, LRRC7, LUC7L, MAGEA8, MAPK1, MAPK11, MAPK3, MARCHF5, MASP1, MBIP, MBP, MDM2, METTL3, MICAL2, MRPL17, MRPS22, MSX2, MT-ND3, MUSK, MXRA8, MYBPC3, MYC, MYO6, MYPN, NALF1, NCAPD2, NCOR1, NDUFB10, NEURL1, NKX2-2, NODAL, NOL9, NOP53, NOS3, NR1H4, NRBP2, NRP1, NRXN3, NTM, OCIAD1, OGFOD2, ONECUT1, OPA1, OPRD1, OR11H1, OR11H7, OR13G1, OR14K1, OR4E1, OSGIN1, PAK1, PAK2, PARP16, PCBP2, PCDHA5, PCLAF, PCYOX1L, PFKFB3, PHF2, PIEZO2, PIM1, PIP4K2A, PKN1, PLOD2, PLSCR1, POU4F2, PPP1R14D, PPP4C, PRAMEF5, PRDM13, PRDM15, PSMA1, PTEN, PTGDS, PTGS2, PTK7, PTPN11, PTPRJ, RAB3A, RAB7B, RBP4, RFC4, RGMB, RMND5A, ROR2, RPL15, RPL27, RPL28, RPL3, RPL7L1, RPSA, RPTOR, RSPH1, RTN4R, SAA2, SAR1B, SCCPDH, SEMA4A, SERPINI1, SFN, SGPP1, SHISA2, SHROOM2, SLBP, SLC2A9, SLC30A10, SLC33A1, SLC39A5, SLC4A8, SLC6A19, SLC9A1, SLCO2A1, SMARCC1, SMPD1, SMTN, SNX10, SORD, SP100, SPDYE8, SPINK8, SPRING1, SSTR1, STX16, STXBP5L, SUMO2, SYCE1, SYT5, TACO1, TBC1D13, TCHH, TLX1, TNFAIP3, TNFRSF10B, TNK1, TP53, TPBG, TPD52L1, TPH1, TPM2, TRIM44, TRIM49, TRIM75, TSLIG1, TUBA3C, TUBAL3, TWSG1, TYK2, UBE2A, UCHL5, UGT1A4, UNC119, UPK3A, UTP14C, UTRN, VANGL2, VCP, VEGFC, VENTX, WNK4, WNT10B, WNT4, WNT7B, YBX1, YTHDF1, ZBTB16, ZDHHC5, ZPR1

Column: mmc5.xlsx-h_all_v2022_1_Hs_symbols-Unnamed_610
Genes (284): ACSBG2, ACTL6B, ACTN3, ACTN4, ADAM21, ADPGK, AJM1, AMBRA1, ANKFY1, ANLN, AP1G2, AP5S1, APC, APOA1, APRT, AR, ARG1, ARHGEF4, ARRB2, ATAD5, ATP2A1, ATP5F1B, ATP5ME, ATP6V1C1, B3GALT4, BCL2, BCO1, BIRC3, BMI1, BOK, C1GALT1C1, C1QL4, C1QTNF12, C3, CABP1, CALM2, CAPN2, CASS4, CBL, CBX8, CCN1, CD38, CDC42, CDK5RAP2, CDT1, CERS2, CFAP298, CHRNA6, CLDN11, CLN6, CSF1, CTR9, CXCL6, CXCR4, CYP26C1, DCBLD1, DDA1, DDR2, DKK4, DKKL1, DNAJA1, DSEL, DYNC1LI1, EEF2K, EGLN1, EHD3, FBLL1, FERRY3, FIBP, FOXA2, FTHL17, FUZ, FXR2, FZD4, G6PC2, GNA15, GPR32, GRAMD1B, GRK5, GRPR, GSS, H1-0, H3C13, HAS2, HCAR2, HCN1, HDAC1, HIVEP1, HMHB1, HMOX1, HOXD8, HSD17B12, HSD3B2, HSF1, HSPA1A, HSPA1B, IL15, IL22, IL6ST, ILK, ING1, ING2, INO80E, INPPL1, INTS4, IRGM, ITCH, JUN, KCNB1, KCNC4, KCNK12, KIAA0586, KIF14, KIF3B, KL, KLHL11, KLHL25, KLK7, LAMA5, LASP1, LCE2B, LGALS1, LMO3, LPIN2, LRPAP1, LZTS3, MAGEA9, MAP1S, MAPK3, MARCHF7, MARCKSL1, MASP1, MC1R, MEF2C, MNT, MORF4L2, MPPE1, MSH6, MT-ND4, MTHFD1, MTMR6, MYB, MYCL, MYH6, NAIP, NAV1, NDUFA7, NDUFC1, NDUFC2, NKX3-1, NLRP14, NOD2, NOG, NOP53, NOS3, NOTCH1, NPL, NR4A3, NRARP, NRXN1, NSD3, NSFL1C, NSUN3, NTF3, NTSR1, OGG1, OPRK1, OR10A6, OR11H4, OR2W3, OR4F17, OTUD5, P4HA1, PARD3, PBX1, PCDHA4, PDGFRB, PEAK1, PEX5, PHACTR4, PHYH, PIGP, PITX2, PLA2G2F, PLAT, PLP1, POU4F3, PPM1F, PPP1R9A, PPP2R3B, PRAMEF9, PREX1, PRIM1, PSEN1, PSMA2, PSMD12, PTCH1, PTGDR, PTGS2, PTPRS, QSOX1, RAB27A, RAB6A, RAD23B, RAPGEF2, RARS2, RASIP1, RBIS, RCC2, REN, RFC5, RNF130, RNF149, RPL3L, RPLP0, RPS6KB1, RXRA, SAA4, SCNM1, SEC13, SEMA3B, SEMA4C, SERPINE3, SF3B6, SFRP1, SHISA5, SKA2, SLC17A9, SLC29A2, SLC35D3, SLC35F4, SLC35F6, SMARCC2, SMPD2, SMURF1, SNCA, SNX4, SORBS2, SOS1, SPARCL1, SPATA2, SPDYE6, SPHK1, SPN, SSTR2, STIM2, STMN1, SYNGAP1, TAC1, TAOK1, TAS2R60, TBXAS1, TEAD2, TLR7, TLX2, TMED9, TMEM106B, TNFRSF10A, TNP2, TPM1, TPM3, TPO, TPR, TRAPPC4, TRIML1, TRPV4, UBE2B, UBQLN1, UCP2, UGT1A1, ULK1, UQCRC1, USH2A, USP17L1, VCAM1, VIL1, WNK3, WNT11, WNT3A, WRN, XBP1, YIF1A, ZDHHC21, ZNF544
